Paper: PMC11932224
Gene lists read by software from the paper's tables and supplementary files (Rummagene). Names were converted to human gene symbols, whatever the organism studied; row order is not kept.

Column: audiolres-15-00022.nxml-Table_2-Gene
Genes (5): ACYP2, COMT, SLC16A5, TPMT, WFS1
